Paper: PMC9807483
Gene lists read by software from the paper's tables and supplementary files (Rummagene). Names were converted to human gene symbols, whatever the organism studied; row order is not kept.

Column: 10434_2022_12574_MOESM1_ESM.docx-3-Gene_symbol
Caption: Supplementary file1 (DOCX 57 kb)
Genes (88): AGRN CD36 CD44 CD47 CHAD COL1A1 COL1A2 COL2A1 COL4A1 COL4A2 COL4A3 COL4A4 COL4A5 COL4A6 COL6A1 COL6A2 COL6A3 COL6A5 COL6A6 COL9A1 COL9A2 COL9A3 COMP DAG1 DMP1 DSPP FN1 FRAS1 FREM1 FREM2 GP1BA GP1BB GP5 GP6 GP9 HMMR HSPG2 IBSP ITGA1 ITGA10 ITGA11 ITGA2 ITGA2B ITGA3 ITGA4 ITGA5 ITGA6 ITGA7 ITGA8 ITGA9 ITGAV ITGB1 ITGB3 ITGB4 ITGB5 ITGB6 ITGB7 ITGB8 LAMA1 LAMA2 LAMA3 LAMA4 LAMA5 LAMB1 LAMB2 LAMB3 LAMB4 LAMC1 LAMC2 LAMC3 NPNT RELN SDC1 SDC4 SPP1 SV2A SV2B SV2C THBS1 THBS2 THBS3 THBS4 TNC TNN TNR TNXB VTN VWF

Column: 10434_2022_12574_MOESM1_ESM.docx-5-Gene_symbol
Caption: Supplementary file1 (DOCX 57 kb)
Genes (395): OR10A2 OR10A3 OR10A4 OR10A5 OR10A6 OR10A7 OR10AC1 OR10AD1 OR10AG1 OR10C1 OR10D3 OR10G2 OR10G3 OR10G4 OR10G6 OR10G7 OR10G8 OR10G9 OR10H1 OR10H2 OR10H3 OR10H4 OR10H5 OR10J1 OR10J4 OR10J5 OR10K1 OR10K2 OR10P1 OR10Q1 OR10R2 OR10S1 OR10T2 OR10V1 OR10W1 OR10X1 OR10Z1 OR11A1 OR11G2 OR11H1 OR11H12 OR11H2 OR11H4 OR11H6 OR11H7 OR11L1 OR12D1 OR12D2 OR12D3 OR13A1 OR13C2 OR13C3 OR13C4 OR13C5 OR13C8 OR13C9 OR13D1 OR13F1 OR13G1 OR13H1 OR13J1 OR14A16 OR14A2 OR14C36 OR14I1 OR14J1 OR14K1 OR1A1 OR1A2 OR1B1 OR1C1 OR1D2 OR1D4 OR1D5 OR1E1 OR1E2 OR1F1 OR1G1 OR1I1 OR1J1 OR1J2 OR1J4 OR1K1 OR1L1 OR1L3 OR1L4 OR1L6 OR1L8 OR1M1 OR1N1 OR1N2 OR1Q1 OR1S1 OR1S2 OR2A1 OR2A12 OR2A14 OR2A2 OR2A25 OR2A4 OR2A42 OR2A5 OR2A7 OR2AE1 OR2AG1 OR2AG2 OR2AJ1 OR2AK2 OR2AP1 OR2AT4 OR2B11 OR2B2 OR2B3 OR2B6 OR2C1 OR2C3 OR2D2 OR2D3 OR2F1 OR2F2 OR2G2 OR2G3 OR2G6 OR2H1 OR2H2 OR2J1 OR2J2 OR2J3 OR2K2 OR2L13 OR2L2 OR2L3 OR2L5 OR2L8 OR2M2 OR2M3 OR2M4 OR2M5 OR2M7 OR2S2 OR2T1 OR2T10 OR2T11 OR2T12 OR2T2 OR2T27 OR2T29 OR2T3 OR2T33 OR2T34 OR2T35 OR2T4 OR2T5 OR2T6 OR2T7 OR2T8 OR2V1 OR2V2 OR2W1 OR2W3 OR2Y1 OR2Z1 OR3A1 OR3A2 OR3A3 OR4A15 OR4A16 OR4A47 OR4A5 OR4B1 OR4C11 OR4C12 OR4C13 OR4C15 OR4C16 OR4C3 OR4C45 OR4C46 OR4C5 OR4C6 OR4D1 OR4D10 OR4D11 OR4D2 OR4D5 OR4D6 OR4D9 OR4E1 OR4E2 OR4F15 OR4F16 OR4F17 OR4F21 OR4F29 OR4F3 OR4F5 OR4F6 OR4K1 OR4K13 OR4K14 OR4K15 OR4K17 OR4K2 OR4K3 OR4K5 OR4L1 OR4M1 OR4M2 OR4N2 OR4N4 OR4N4C OR4N5 OR4P4 OR4Q2 OR4Q3 OR4S1 OR4S2 OR4X1 OR4X2 OR51A2 OR51A4 OR51A7 OR51B2 OR51B4 OR51B5 OR51B6 OR51D1 OR51E1 OR51E2 OR51F1 OR51F2 OR51G1 OR51G2 OR51I1 OR51I2 OR51L1 OR51M1 OR51Q1 OR51S1 OR51T1 OR51V1 OR52A1 OR52A5 OR52B2 OR52B4 OR52B6 OR52D1 OR52E1 OR52E2 OR52E4 OR52E5 OR52E6 OR52E8 OR52H1 OR52I1 OR52I2 OR52J3 OR52K1 OR52K2 OR52L1 OR52M1 OR52N1 OR52N2 OR52N4 OR52N5 OR52R1 OR52W1 OR56A1 OR56A3 OR56A4 OR56A5 OR56B1 OR56B4 OR5A1 OR5A2 OR5AC2 OR5AK2 OR5AL1 OR5AN1 OR5AP2 OR5AR1 OR5AS1 OR5AU1 OR5B12 OR5B17 OR5B2 OR5B21 OR5B3 OR5C1 OR5D13 OR5D14 OR5D16 OR5D18 OR5F1 OR5H1 OR5H14 OR5H15 OR5H2 OR5H6 OR5I1 OR5J2 OR5K1 OR5K2 OR5K3 OR5K4 OR5L1 OR5L2 OR5M1 OR5M10 OR5M11 OR5M3 OR5M8 OR5M9 OR5P2 OR5P3 OR5T1 OR5T2 OR5T3 OR5V1 OR5W2 OR6A2 OR6B1 OR6B2 OR6B3 OR6C1 OR6C2 OR6C3 OR6C4 OR6C6 OR6C65 OR6C68 OR6C70 OR6C74 OR6C75 OR6C76 OR6F1 OR6J1 OR6K2 OR6K3 OR6K6 OR6M1 OR6N1 OR6N2 OR6P1 OR6Q1 OR6S1 OR6T1 OR6V1 OR6X1 OR6Y1 OR7A10 OR7A17 OR7A5 OR7C1 OR7C2 OR7D2 OR7D4 OR7E24 OR7G1 OR7G2 OR7G3 OR8A1 OR8B12 OR8B2 OR8B3 OR8B4 OR8B8 OR8D1 OR8D2 OR8D4 OR8G1 OR8G5 OR8H1 OR8H2 OR8H3 OR8I2 OR8J1 OR8J3 OR8K1 OR8K3 OR8K5 OR8S1 OR8U1 OR8U3 OR8U8 OR8U9 OR9A2 OR9A4 OR9G1 OR9G4 OR9G9 OR9I1 OR9K2 OR9Q1 OR9Q2
